Paper: PMC11136689
Source: Rummagene, which extracts columns of genes from supplementary tables. Genes are given as human symbols even where the study used another organism, and not in the table's order.

Column: OncolRes-32-47257-s008.xlsx-Sheet1-Supplementary_Table_4_LCC9_and_MCF-7_gene_expression
Genes (11): GLP1R RORC CDKN1A ESR1 MGLL AR MAPK10 EGFR ERBB2 CYP2E1 HSP90AA1
